Paper: PMC7756589
Gene lists read by software from the paper's tables and supplementary files (Rummagene). Names were converted to human gene symbols, whatever the organism studied; row order is not kept.

Column: FEB2-594-4134.nxml--Transporter
Caption: Table **2**  Detection frequency of ABC transporters in each tissue set. Values represent numbers of samples in each set where the transporters were detected. ABC transporters are at low abundance, and the absence of any transporter in any sample means only that it falls BLD. For example, ABCG5 and ABCG8 form an obligatory dimer, but ABCG5 is never detected. This indicates that its peptides are less easily detected than those of ABCG8ABCA1ABCA2ABCA3ABCA5ABCA6ABCA8ABCB1 (P‐gp)ABCB2 (TAP1)ABCB3 (TAP2)ABCB4ABCB5ABCB6ABCB7ABCB8ABCB10ABCB11ABCC1ABCC2ABCC3ABCC4ABCC6ABCC9ABCC12ABCD1ABCD3ABCD4ABCE1ABCF1ABCF2ABCF3ABCG2ABCG8A4, A7, A9, A10, A11, A12, A13, B9, C5, C7, C8, D2, G1, G4, G5
Genes (29): ABCC1, ABCF2, ABCC4, ABCA5, ABCB8, ABCF3, ABCB4, ABCC9, ABCB11, ABCD3, ABCG8, ABCB6, ABCC2, ABCA6, ABCD4, ABCA1, ABCA2, ABCG2, ABCA3, ABCA8, ABCB10, ABCF1, ABCB5, ABCC6, ABCD1, ABCC12, ABCC3, ABCE1, ABCB7

Column: FEB2-594-4134-s001.docx-0-Gene_name
Caption: 2. The human genome encodes 48 ABC transporter genes expressed in various tissues (Table **S1**)  Table S1. ABC transporters in human tissue. Table S2. Number of distinct (D) peptides (unique peptides and other assigned to a single protein in this dataset), other (O, not distinct) peptides and the range of distinct peptides per sample (DS) for each transporter in each tissue. Table S3. The division of common peptide intensities among ABC transporters. Table S4. Total numbers of peptides (thousands) in each sample. Table S5. Expression levels of quantifiable ABC transporters in intestine samples. Table S6. Expression levels of quantifiable ABC transporters in brain samples. Table S7. ABC transporter abundance pmol·mg−1 protein in individual kidney samples. Table S8. ABC transporter abundance pmol·mg−1 protein in individual skin samples. Table S9. ABC transporter abundance pmol·mg−1 protein in individual Paediatric Livers Set 1 samples. Table S10. ABC transporter abundance pmol·mg−1 protein in individual Paediatric Livers Set 2 samples. Table S11. ABC transporter abundance pmol·mg−1 protein in Biliary Atresia Livers. Table S12. ABC transporter abundance pmol·mg−1 protein in Adult Livers Set 1 samples. Table S13. ABC transporter abundance pmol·mg−1 protein in Adult Livers Set 2 samples. Table S14. Ontogeny of ABC transporters in the human liver. Abundances are given as mean of non‐zero values ± standard error in pmol per mg total protein. Table S15. The number of males and females in each sample set. Table S16. Demographic and clinical details of all datasets  Click here for additional data file
Genes (48): ABCB8, ABCG1, ABCC2, TAP2, ABCA3, ABCA6, ABCB6, ABCC1, ABCD4, ABCC6, ABCA12, ABCB4, ABCB5, ABCB9, ABCB7, ABCB11, ABCF1, ABCC8, ABCF2, ABCD1, ABCG4, ABCD3, ABCA2, TAP1, ABCA4, ABCA5, ABCA10, ABCG8, ABCC9, ABCA7, ABCC11, ABCA1, ABCC10, ABCA8, ABCG5, ABCF3, ABCB10, ABCC5, ABCC3, ABCA13, ABCB1, ABCG2, ABCC12, CFTR, ABCC4, ABCA9, ABCD2, ABCE1
